Gene lists read by software from the paper's tables and supplementary files (Rummagene). Names were converted to human gene symbols, whatever the organism studied; row order is not kept.

Genes (1918): A1BG, AAK1, AARSD1, ABCA6, ABCB7, ABCB9, ABCC1, ABCD3, ABCF1, ABHD11, ABHD12, ABHD5, ABI1, ACAA2, ACACA, ACAD10, ACAD9, ACADS, ACADVL, ACAP2, ACAT2, ACIN1, ACLY, ACO1, ACO2, ACOT2, ACOT7, ACOT8, ACOT9, ACOX1, ACP1, ACSF2, ACSL1, ACSL4, ACSL6, ACSS1, ACSS2, ACTA1, ACTN1, ACTN4, ACTR10, ACTR1A, ACTR1B, ACTR2, ACTR3, ACVR1, ADA2, ADAM10, ADAM9, ADAP1, ADAR, ADD1, ADD3, ADGRE5, ADGRG6, ADH5, ADK, ADPRH, ADRM1, ADSL, AFG3L2, AFTPH, AGAP1, AGFG1, AGK, AGO2, AGPS, AGT, AHCTF1, AHCY, AHNAK, AIP, AK1, AK8, AKAP13, AKR1B1, AKR7A2, ALB, ALDH16A1, ALDH3A2, ALDH4A1, ALDH7A1, ALDH9A1, ALDOA, ALG5, ALOX5AP, AMDHD2, AMPD2, ANGPTL4, ANKFY1, ANKLE2, ANKRD44, ANO10, ANO6, ANP32B, ANXA1, ANXA11, ANXA3, ANXA4, ANXA5, ANXA6, ANXA7, AOC3, AP1B1, AP1G1, AP1M1, AP1M2, AP1S2, AP2A1, AP2A2, AP2B1, AP2M1, AP2S1, AP3B1, AP3D1, AP3M1, APEH, APEX1, APLP2, APOA1, APOA4, APOD, APOE, APOH, APOO, APOOL, APP, APPL1, APRT, AQR, ARAP1, ARF1, ARF4, ARFGAP2, ARFGEF2, ARHGAP17, ARHGAP18, ARHGAP4, ARHGAP9, ARHGDIA, ARHGDIB, ARHGEF1, ARHGEF12, ARHGEF2, ARHGEF6, ARID1A, ARL15, ARL8A, ARL8B, ARMC10, ARPC3, ARPC4, ARPC5, ARRB1, ARRB2, ARRDC1, ARSA, ART5, ASAP2, ASL, ASPSCR1, ASS1, ATAD2, ATAD3A, ATG3, ATIC, ATL2, ATL3, ATP11B, ATP13A3, ATP1A1, ATP2A2, ATP2A3, ATP2B1, ATP2B4, ATP2C1, ATP5F1B, ATP5MG, ATP5PB, ATP5PF, ATP5PO, ATP6AP1, ATP6AP2, ATP6V0A1, ATP6V0D1, ATP6V0D2, ATP6V1A, ATP6V1D, ATP6V1E1, ATP6V1H, ATP7A, ATP8A1, ATRX, ATXN2L, AZGP1, AZU1, BAG6, BANF1, BAX, BCKDHA, BCLAF1, BET1, BIN1, BIN2, BLVRA, BLVRB, BNIP1, BORCS6, BPNT1, BRD1, BRI3, BRIX1, BTF3, BTF3L4, BTK, BUD23, C1R, C1S, C3, C4BPA, C6, C7, C8A, C8G, C9, CA2, CAB39, CALCOCO1, CALD1, CALM3, CALR, CALU, CAMK2G, CANX, CAPG, CAPN2, CAPN5, CAPNS1, CAPZA1, CAPZA2, CAPZB, CARD19, CARM1, CARS1, CASP1, CASP3, CASP6, CAST, CAT, CBL, CCAR1, CCDC12, CCDC22, CCDC47, CCDC50, CCDC86, CCDC9, CCM2, CCN1, CCN2, CCNY, CCT2, CCT4, CCT6A, CCT7, CCT8, CD14, CD151, CD163, CD177, CD1D, CD22, CD37, CD3E, CD40LG, CD44, CD46, CD47, CD55, CD63, CD79A, CD82, CD84, CD99, CDC40, CDC42, CDC42BPA, CDC42BPB, CDC50A, CDK1, CDK11B, CDK5RAP2, CEACAM1, CELF2, CEMIP, CEP170, CEPT1, CERS2, CERS4, CFAP54, CFB, CFI, CFP, CHD1, CHERP, CHID1, CHMP1A, CHMP3, CHP1, CHST12, CHTOP, CIB1, CLASP1, CLCN4, CLCN7, CLEC2B, CLEC3B, CLGN, CLIC5, CLIP1, CLIP2, CLMN, CLPTM1L, CLPX, CLTA, CLTB, CLTC, CLYBL, CMPK1, CMTM3, CNDP2, CNOT1, COASY, COL14A1, COLGALT1, COMMD3, COMMD4, COMT, COMTD1, COPA, COPB2, COPE, COPG1, COPG2, COPS3, COPS6, COQ6, CORO7, COX5B, COX6B1, CP, CPB2, CPLANE1, CPNE1, CPSF1, CPSF6, CPT1A, CPT2, CRACD, CRAT, CREB1, CREG1, CROT, CRYBA1, CSDE1, CSE1L, CSGALNACT2, CSK, CSN1S1, CSNK1A1, CSNK2A1, CSNK2A2, CST3, CTBP1, CTDSPL, CTNNBL1, CTNND1, CTPS2, CTSA, CTSC, CTSD, CTSH, CTSL, CTSW, CTSZ, CUL2, CUL3, CUL4A, CUX1, CYB5A, CYB5B, CYB5R3, CYBB, CYP20A1, CYRIB, CYTH1, CZIB, DAAM1, DAG1, DAP3, DAPK2, DARS1, DARS2, DAZAP1, DBI, DBN1, DBNL, DCPS, DCTN1, DCTN2, DCTN4, DCTN5, DCUN1D1, DCXR, DDB1, DDRGK1, DDT, DDX1, DDX17, DDX19B, DDX31, DDX39A, DDX3X, DDX42, DDX47, DDX5, DDX50, DDX6, DECR1, DEF6, DENND10, DENND2C, DERA, DERL1, DERL2, DGKA, DGKE, DGKZ, DHCR24, DHFR, DHODH, DHRS1, DHRS4, DHRS7B, DHTKD1, DHX30, DIAPH1, DIMT1, DIP2B, DLG3, DLGAP4, DNAH17, DNAH8, DNAJA2, DNAJA3, DNAJB2, DNAJC10, DNAJC3, DNAJC9, DNASE1L1, DNM1L, DNM2, DNM3, DNPEP, DNTTIP1, DOCK2, DOCK5, DPF2, DPM1, DPP4, DPY19L3, DPYSL2, DSG1, DSP, DSTN, DTYMK, DUT, DYNC1H1, DYNC1I2, DYSF, ECE1, ECH1, ECHS1, ECI2, ECM1, ECPAS, EDC4, EEA1, EEF1D, EEF1G, EEFSEC, EFEMP1, EFNB1, EFTUD2, EHBP1, EHBP1L1, EHD3, EI24, EIF2A, EIF2B4, EIF2B5, EIF2S2, EIF3CL, EIF3E, EIF3G, EIF3H, EIF3J, EIF3M, EIF4A2, EIF4B, EIF4E, EIF4G1, EIF4G2, EIF4H, EIF6, ELANE, ELMO1, ELMO2, ELOVL1, ELP1, EMC1, EMC2, EMC7, EMC8, EML2, EML4, ENAH, ENG, ENO1, EPB41, EPB41L2, EPHX1, EPRS1, EPS15, EPS15L1, ERAP2, ERBIN, ERGIC2, ERMP1, ERO1A, ERP44, ESD, ESYT2, ESYT3, ETFA, ETFDH, EVI5L, EVL, EWSR1, EXOC1, EXOC3L2, EXOSC9, EZR, F11R, F13A1, F13B, F2, F5, F9, FAF2, FAHD2A, FAM114A2, FAM120A, FAM171A1, FAM234A, FAM241A, FAR1, FARSA, FASN, FASTKD4, FBLN1, FBXL20, FBXO30, FBXO7, FCGR2A, FCGRT, FCN1, FCRL1, FDPS, FDX1, FDXR, FECH, FER, FERMT3, FGA, FGB, FGD2, FGG, FH, FHIP2A, FHL1, FHOD1, FIP1L1, FIS1, FKBP11, FKBP15, FKBP1A, FKBP2, FLI1, FLNA, FLNB, FLOT2, FMC1-LUC7L2, FMNL1, FMR1, FN1, FNBP1, FNBP1L, FOCAD, FRG1, FTH1, FUBP1, FUS, FUT8, FXR1, FXR2, FXYD5, FYB1, G3BP2, G6PD, GALE, GALK2, GALNT10, GALNT2, GALNT7, GANAB, GAP43, GAPDH, GAPVD1, GAR1, GATAD2A, GATD3, GBA1, GBA2, GBE1, GC, GCDH, GCLC, GCN1, GCSH, GDI2, GFUS, GGA1, GGTA1, GIMAP5, GK, GLB1, GLG1, GLIPR2, GLMN, GLRX3, GLS, GLUD1, GLYR1, GMFG, GMPPA, GMPPB, GMPR2, GMPS, GNA11, GNB1, GNL3, GNPDA1, GNPDA2, GNS, GOLGA2, GOLGA7B, GOLGB1, GOLIM4, GORASP1, GORASP2, GOSR2, GPCPD1, GPD2, GPR108, GPS1, GRAMD2B, GRAMD4, GRHPR, GRIPAP1, GRK3, GRN, GRPEL1, GRWD1, GSAP, GSDMD, GSK3B, GSN, GSS, GSTM2, GSTP1, GTPBP1, GUK1, GUSB, GYG1, H1-2, H2AC20, H2AJ, H2AZ2, H2BC3, H6PD, HACD4, HACL1, HACL2, HADHA, HADHB, HBA1, HCFC1, HCK, HDAC1, HDAC2, HDAC6, HDGF, HDHD5, HDLBP, HEATR1, HEATR5B, HECTD1, HECTD3, HECTD4, HERC4, HGS, HIBADH, HIBCH, HINT1, HINT2, HK1, HK2, HK3, HM13, HMGA1, HMGCL, HMGCS1, HMGN1, HMGN5, HMOX1, HMOX2, HNRNPAB, HNRNPD, HNRNPDL, HNRNPH1, HNRNPH2, HNRNPH3, HNRNPK, HNRNPM, HNRNPR, HNRNPU, HNRNPUL1, HOOK3, HP, HPN, HPRT1, HPSE, HPX, HRAS, HS2ST1, HSD17B12, HSD17B4, HSD17B7, HSD17B8, HSDL2, HSP90AA1, HSP90AB1, HSPA1B, HSPA2, HSPA8, HSPD1, HSPE1, HVCN1, HYCC1, HYOU1, ICAM3, IDH1, IDH3A, IDH3G, IDI1, IDO1, IDUA, IFI16, IFI30, IFI44, IGF2, IGF2R, IK, IKBKB, IKZF1, IL16, ILF2, ILF3, IMMT, IMPDH1, INPP4A, INPP5B, INPP5D, INSR, IPO4, IPO5, IPO9, IQGAP1, IRAG1, ISCU, IST1, ITCH, ITGA2, ITGA2B, ITGA6, ITGAM, ITGAV, ITGB1, ITGB2, ITGB5, ITGB7, ITIH1, ITIH2, ITIH4, ITM2B, ITPA, ITPR2, ITPR3, ITSN1, IVD, IWS1, JAM3, JCHAIN, JMJD6, JPT1, JUP, KALRN, KAT7, KATNAL2, KDM1A, KDM2A, KDSR, KHSRP, KIDINS220, KIF12, KIF1B, KIF2A, KIF2B, KIF5B, KIF6, KLC1, KLHDC3, KPNA1, KPNA3, KPNA6, KRAS, KRI1, KRT17, KRT74, KRTCAP2, KSR1, KTN1, KXD1, KYNU, LACTB, LAMP2, LARP4B, LARP7, LARS1, LAS1L, LAYN, LBP, LCP1, LCP2, LDHB, LEO1, LETM1, LGALS9, LGMN, LHPP, LIG3, LIMK2, LIMS1, LIPA, LMAN1, LMBRD1, LMF1, LMF2, LMNB1, LMOD1, LNPEP, LNPK, LONP1, LPAR1, LPCAT2, LPCAT3, LPCAT4, LPGAT1, LPXN, LRBA, LRCH4, LRPAP1, LRRC1, LRRFIP1, LRRFIP2, LSM14A, LSP1, LSS, LTA4H, LTBP1, LUC7L3, LY75, LYPLA1, LYPLA2, LZIC, MACROD1, MACROH2A1, MADD, MAGOH, MALT1, MAN2A1, MAN2B1, MANBA, MAP1A, MAP1LC3A, MAP1S, MAP2, MAP2K2, MAP2K3, MAP4, MAP4K1, MAPK14, MAPKAPK3, MARCHF2, MARCHF5, MARK2, MARS1, MAT2A, MAVS, MAX, MBNL1, MBP, MCAM, MCCC1, MCCC2, MCEE, MCFD2, MCM2, MCM3, MCM4, MCM5, MCM6, MCM7, MCTP1, MCTS1, MCU, MDH1, MDH2, MDK, ME2, MEAF6, MECP2, MEMO1, METAP2, MFF, MFSD1, MFSD6, MGST1, MGST3, MIA2, MIA3, MICAL1, MICU1, MICU2, MIF, MINDY2, MINK1, MMAB, MMGT1, MMRN1, MMUT, MOB1A, MOB2, MOGS, MON2, MOSPD2, MOV10, MPIG6B, MPL, MPP1, MPRIP, MPST, MRI1, MRPL1, MRPL13, MRPL19, MRPL21, MRPL28, MRPL39, MRPL4, MRPL42, MRPL44, MRPL45, MRPS22, MRPS23, MRPS27, MRPS30, MRPS31, MRPS34, MRPS7, MRPS9, MRRF, MSRA, MSRB3, MT-CO1, MT-CO3, MT-ND1, MT-ND2, MT-ND5, MTAP, MTCH1, MTCH2, MTCL1, MTDH, MTHFD1, MTMR14, MTMR3, MTSS1, MTX1, MTX2, MVB12B, MVP, MX1, MX2, MYCBP, MYH7B, MYL1, MYL12B, MYL6, MYLK, MYO1C, MYO1G, MYO5A, NADK2, NAGA, NAGK, NAP1L4, NAPA, NAPG, NARS1, NASP, NAXE, NBAS, NBEA, NCAM1, NCBP1, NCF2, NCF4, NCKAP1, NCLN, NCOA7, NCSTN, NDRG3, NDUFA12, NDUFA6, NDUFAF7, NDUFS3, NDUFS6, NDUFV1, NEDD4, NEK7, NFATC1, NFKB1, NFU1, NFYB, NFYC, NIF3L1, NIPSNAP1, NIT2, NMI, NMT1, NOLC1, NONO, NOP56, NOP58, NOX5, NPAS2, NPC1, NPL, NPM1, NPPA, NPTN, NRF1, NSF, NT5C2, NTPCR, NUBP2, NUCB1, NUCLEOLIN, NUDCD1, NUDT3, NUMB, NUP107, NUP153, NUP155, NUP205, NUP35, NUP58, NUP93, NXF1, OARD1, OAT, OCA2, OGA, OGDH, OGT, OLFML3, OPA1, OPHN1, ORC2, ORM1, ORMDL1, OS9, OSBPL1A, OSBPL3, OSBPL8, OSBPL9, OSTF1, OTULIN, OXCT1, P2RX1, P4HB, PABPC1, PABPN1, PACSIN2, PAFAH1B1, PAICS, PAK2, PAM16, PAPSS1, PAPSS2, PARL, PARP1, PARVB, PATL1, PAX5, PBRM1, PBXIP1, PCBP1, PCBP2, PCCA, PCCB, PCMT1, PCNP, PCYOX1L, PDCD10, PDCD11, PDCD4, PDCD6, PDCL3, PDE3A, PDE5A, PDE9A, PDGFB, PDGFD, PDHA1, PDHB, PDHX, PDIA3, PDIA4, PDK2, PDK3, PDLIM1, PDLIM5, PDS5A, PDS5B, PDXDC1, PDZD2, PECAM1, PELP1, PEPD, PES1, PFAS, PFKP, PGK1, PGLS, PGM1, PGPEP1, PGRMC1, PHB2, PHIP, PHKA2, PHKG1, PHLDB1, PI4K2A, PI4KA, PICALM, PIGK, PIGM, PIGR, PIGS, PIGU, PIGW, PIK3AP1, PIK3CG, PIK3R1, PIK3R6, PIP5K1C, PITPNA, PITPNB, PKHD1L1, PKN1, PLA2G4A, PLA2G7, PLBD1, PLCG2, PLD1, PLEC, PLEKHA2, PLEKHO2, PLG, PLOD1, PLOD3, PLRG1, PLXDC2, PLXNB3, PMPCB, PNN, PNP, PNPLA6, POFUT1, POGLUT3, POLDIP3, POLR1G, POLR2B, POLR2E, PON2, POR, POU2F2, PPA2, PPFIBP2, PPIE, PPIF, PPM1A, PPM1F, PPP1CB, PPP1CC, PPP1R12A, PPP1R2, PPP1R21, PPP1R8, PPP2R1B, PPP3CA, PPP3R1, PPP4C, PPP6R3, PPT1, PRDX4, PREP, PRF1, PRKAA1, PRKACA, PRKACB, PRKAG2, PRKAR1A, PRKAR2B, PRKCB, PRKCD, PRKCSH, PRMT5, PRNP, PROC, PRODH, PROS1, PRPF19, PRPF3, PRPF38A, PRPF6, PRPSAP1, PRPSAP2, PRRC2C, PSAP, PSD4, PSMB1, PSMB10, PSMB2, PSMC1, PSMC4, PSMC5, PSMC6, PSMD11, PSMD2, PSMD4, PSMD5, PSMD6, PSMD8, PSME1, PSME2, PSPC1, PTBP1, PTBP3, PTGES2, PTGES3, PTGIR, PTGR1, PTGR2, PTGR3, PTGS1, PTK2, PTK2B, PTPA, PTPN12, PTPN2, PTPN6, PTPRA, PTPRG, PTPRJ, PTTG1IP, PUDP, PUF60, PURB, PXN, PYCR1, PYCR2, PYGL, QDPR, QSOX1, RAB11A, RAB11B, RAB11FIP5, RAB13, RAB18, RAB1A, RAB1B, RAB21, RAB22A, RAB24, RAB2A, RAB2B, RAB31, RAB35, RAB37, RAB3A, RAB3GAP1, RAB3GAP2, RAB4A, RAB5C, RAB6B, RAB7A, RAB8A, RAB8B, RABGAP1, RABGAP1L, RABGGTA, RABL6, RAC1, RACK1, RAD23A, RAE1, RALBP1, RALGAPB, RALGPS2, RANBP2, RANBP3, RANGAP1, RAP1GAP2, RAP1GDS1, RAP2A, RASA1, RASA3, RASAL2, RASGRP2, RASSF5, RBBP7, RBM10, RBM14, RBM22, RBM3, RBM38, RBM39, RBM42, RBM8A, RBP4, RBX1, RCC1, RCOR3, RCSD1, RDX, REEP2, REEP5, RELA, RENBP, REPS1, RER1, RETN, RETREG3, RFC1, RFC2, RFC4, RFXAP, RGS10, RGS19, RHBDL1, RHOC, RHOT1, RIC8A, RIF1, RINT1, RIPOR3, RMDN2, RMDN3, RNASE4, RNASEH2B, RNF126, RNF170, RNH1, RNPS1, ROCK1, ROCK2, RP2, RPA1, RPIA, RPL10, RPL11, RPL13, RPL13A, RPL14, RPL17, RPL18, RPL22, RPL23A, RPL27A, RPL28, RPL3, RPL30, RPL35, RPL35A, RPL36A, RPL4, RPL5, RPL7L1, RPS12, RPS14, RPS15, RPS16, RPS17, RPS18, RPS19, RPS2, RPS24, RPS26, RPS29, RPS3A, RPS5, RPS6KA1, RPS6KA3, RPS7, RPS8, RPS9, RPSA, RRAGA, RRAGD, RRM1, RRP1, RRP12, RSF1, RSU1, RTN1, RTN4IP1, RUNX1, RUVBL2, S100A11, S100A12, S100A9, SACM1L, SAE1, SAMM50, SAP18, SASH3, SCAF4, SCAMP1, SCAMP3, SCCPDH, SCO1, SCP2, SCPEP1, SCRN3, SCYL1, SDF2, SDF2L1, SDHC, SDHD, SDR39U1, SEC16A, SEC22B, SEC23A, SEC23B, SEC24B, SEC24C, SEC31A, SEC61A1, SEH1L, SELENOO, SELL, SELP, SEMA4A, SEMA4C, SEPHS1, SEPTIN11, SEPTIN5, SEPTIN6, SEPTIN7, SEPTIN8, SEPTIN9, SERINC1, SERINC2, SERPINA5, SERPINB1, SERPINB6, SERPINC1, SERPIND1, SETX, SF1, SF3A3, SF3B3, SFPQ, SFT2D1, SFXN1, SFXN2, SFXN3, SGPL1, SH3BP1, SH3BP5L, SH3GL3, SH3GLB1, SH3KBP1, SHANK3, SHC1, SHTN1, SIGLEC5, SIGMAR1, SIPA1L2, SIRPA, SKAP2, SKIC3, SKIC8, SLAIN2, SLC11A1, SLC12A2, SLC12A6, SLC16A3, SLC18A2, SLC1A4, SLC25A1, SLC25A12, SLC25A13, SLC25A16, SLC25A17, SLC25A21, SLC25A25, SLC25A5, SLC29A1, SLC2A3, SLC2A6, SLC30A9, SLC33A1, SLC35A3, SLC35B1, SLC36A1, SLC38A10, SLC39A11, SLC3A2, SLC43A3, SLC44A1, SLC4A1, SLC66A2, SLC75A1, SLC7A5, SLC9A1, SLC9A6, SLC9A9, SLMAP, SLTM, SMAD3, SMAP1, SMARCA4, SMARCE1, SMC3, SMNDC1, SMPD4, SMS, SMTN, SNAP23, SND1, SNF8, SNRNP40, SNRPB, SNRPC, SNRPD1, SNRPD3, SNRPG, SNX1, SNX12, SNX2, SNX27, SNX4, SNX5, SNX6, SNX9, SOD2, SON, SORL1, SORT1, SP1, SP3, SPAG9, SPARC, SPG21, SPI1, SPOCK2, SPPL2A, SPR, SPRYD4, SPTAN1, SPTBN1, SQSTM1, SRBD1, SRGAP1, SRGN, SRI, SRP68, SRPK2, SRRM1, SRRM2, SRSF1, SRSF4, SRSF6, SRSF7, SSBP1, SSR1, SSR4, ST13, ST3GAL6, STAG2, STAM2, STAP1, STAT1, STAT3, STAT5B, STEAP3, STIM1, STIP1, STK10, STK24, STK26, STK3, STK38, STK4, STMN1, STOML2, STON2, STRIP1, STRIP2, STRN, STRN3, STRN4, STX11, STX2, STX4, STX6, STX7, STX8, STXBP3, STXBP5, SUB1, SUCLA2, SUGT1, SULT1E1, SUMF2, SUPT4H1, SUPT5H, SUPT6H, SURF4, SUSD3, SUZ12, SVIL, SWAP70, SYK, SYNCRIP, SYNE3, SYNJ1, SYNJ2BP, SYPL1, SYT7, SYTL4, TACC1, TALDO1, TAMM41, TAOK3, TAP1, TAPBPL, TARDBP, TARS2, TAX1BP1, TBC1D15, TBC1D17, TBC1D5, TBCD, TBL1XR1, TBXAS1, TCEA1, TCERG1, TCOF1, TCP1, TECPR1, TECR, TERF1, TESK2, TEX10, TFAM, TFCP2, TFG, TGFB1, TGFB2, TGFBI, TGM2, THBS1, THBS2, THEM4, THOC5, THOC6, THOP1, THRAP3, THUMPD3, THYN1, TIAL1, TIMM17B, TIMM50, TIMP1, TIMP3, TIPRL, TJP2, TKFC, TLN1, TLR7, TM2D3, TM6SF1, TM9SF1, TM9SF4, TMA16, TMBIM6, TMC6, TMC8, TMCC2, TMED2, TMED3, TMED5, TMEM11, TMEM123, TMEM245, TMEM33, TMEM41A, TMEM43, TMEM63A, TMEM63B, TMEM87B, TMPO, TMX1, TMX3, TNFAIP8, TNIK, TNPO1, TNPO3, TNS1, TNS3, TOM1, TOM1L1, TOM1L2, TOP2B, TOR1A, TOR1AIP1, TOR2A, TPD52L2, TPI1, TPK1, TPM1, TPM4, TPP1, TPP2, TPT1, TRABD, TRAF3IP3, TRAM1, TRAP1, TRAPPC11, TRIM25, TRIM47, TRIOBP, TRIP12, TSC22D3, TSC22D4, TSFM, TSN, TSPAN14, TSPAN32, TSPAN7, TSPO, TST, TTC7B, TTR, TUBA4A, TUBB1, TUBB2A, TUBB2B, TUBB4A, TUBG2, TUBGCP4, TWF1, TWF2, TXNDC5, TXNDC9, TXNL1, U2AF1, U2AF2, UAP1, UBA1, UBA2, UBA3, UBA7, UBAP2L, UBE2D2, UBE2G2, UBE2L3, UBE2M, UBE2N, UBE2V1, UBE2Z, UBE3A, UBE3C, UBE4A, UCHL3, UFD1, UGP2, UHRF2, UMPS, UQCC1, UQCRC1, UQCRH, UQCRQ, UROD, USF2, USP10, USP14, USP15, USP39, USP4, UTP6, VAC14, VAMP5, VAPA, VASP, VAV1, VAV2, VBP1, VCL, VCP, VDAC1, VDAC3, VIPAS39, VNN2, VPS13C, VPS16, VPS26B, VPS26C, VPS28, VPS29, VPS33A, VPS36, VPS4B, VRK1, VSIG10L, VSIR, VTA1, VTI1B, VTN, VWF, WAS, WASF2, WASHC1, WASHC5, WBP2, WDR18, WDR36, WDR5, WDR91, WIZ, WNK1, WNK2, XAB2, XDH, XPC, XPNPEP1, XPO5, XPO7, XRN2, XYLT2, YARS1, YBX1, YBX3, YLPM1, YTHDC1, YTHDC2, YWHAB, YWHAE, YWHAG, YWHAQ, ZC3H14, ZC3H18, ZDHHC13, ZDHHC2, ZDHHC20, ZNF148, ZNF207, ZNF326, ZNF512, ZNF787, ZRANB2
Column: mmc1.xlsx-11602_PBMCs_200720-Gene_Name
Caption: Supplementary Table 1 - Dataset of 3807 identified and quantified proteins obtained by proteomic analysis, as well as statistical analysis of differentially abundant proteins among all groups (P ≤ 0.05 and FC ± 1.5) detected in peripheral blood mononuclear in dairy cows supplemented from 257 d of pregnancy with (i) CTL (n = 6) – encapsulated saturated fat, (ii) FLX (n = 6) –encapsulated flaxseed oil providing ALA, or (iii) FO (n = 6) – encapsulated fish oil providing EPA and DHA

Paper: PMC8749213
